Gene lists read by software from the paper's tables and supplementary files (Rummagene). Names were converted to human gene symbols, whatever the organism studied; row order is not kept.

Genes (8): ATR, BRAF, CDKN2A, CUL3, FAT1, KEL, KMT2D, PPM1D
Column: TCA-14-1980.pdf-4-ASXL1

Genes (16): ALK, ARID1A, ATR, BCL10, BCORL1, BRAF, CDKN2A, CUL3, ERCC3, GNAS, LRP1B, NOTCH1, PPM1D, RECQL4, STAG2, TGFBR2
Column: TCA-14-1980.pdf-5-TP53

Genes (9): ALK, BCORL1, CDKN2A, EPAS1, KMT2C, KMT2D, KRAS, STAG2, TP53
Column: TCA-14-1980.pdf-8-Unnamed_0

Genes (6): ALK, ASXL1, ATRX, KMT2C, NOTCH2, POLD1
Column: TCA-14-1980.pdf-8-Unnamed_6

Paper: PMC10344744
